Paper: PMC10291054 (part 2 of 3)
Gene lists read by software from the paper's tables and supplementary files (Rummagene). Names were converted to human gene symbols, whatever the organism studied; row order is not kept.

Column: Table3.XLSX-HB-282-Gene_id
Caption: Click here for additional data file
Genes (1421): A4GALT, AADAC, ABCA3, ABCA4, ABCA8, ABCB11, ABCB6, ABCC1, ABCC3, ABCC4, ABCC9, ABCD2, ABCG5, ABCG8, ABHD5, ABHD6, ABO, ACAA1, ACAA2, ACACB, ACAD10, ACAD11, ACADL, ACADS, ACADSB, ACADVL, ACAT1, ACAT2, ACE2, ACER2, ACLY, ACMSD, ACO1, ACO2, ACOT1, ACOT12, ACOT4, ACOT6, ACOX1, ACOX3, ACP1, ACP3, ACP4, ACP5, ACSF2, ACSL1, ACSL3, ACSL4, ACSL5, ACSL6, ACSM1, ACSM2A, ACSM2B, ACSM3, ACSM4, ACSM5, ACSS1, ACSS3, ACVR2A, ACVR2B, ACVRL1, ACY1, ACY3, ADCY1, ADCY3, ADCY5, ADCY7, ADH1A, ADH1C, ADH4, ADH6, ADHFE1, ADI1, ADK, ADPRH, ADSS1, ADSS2, AGK, AGL, AGPAT2, AGPAT4, AGPAT5, AGT, AGXT, AK1, AKR1B1, AKR1B10, AKR1B15, AKR1C1, AKR1C2, AKR1C3, AKR1C4, AKR1C8, AKR1D1, AKR7A3, ALAD, ALAS1, ALDH18A1, ALDH1A1, ALDH1A2, ALDH1B1, ALDH1L1, ALDH3A1, ALDH3A2, ALDH4A1, ALDH9A1, ALDOB, ALDOC, ALG10, ALG12, ALG1L2, ALK, ALLC, ALOX12, ALOX12B, ALOX15B, ALPI, AMACR, AMDHD1, AMDHD2, AMFR, AMHR2, AMN, ANGPTL4, ANKRD1, ANXA3, AOAH, AOC2, AOX1, APOA1, APOA2, APOA5, APOC1, APOC3, APOE, AQP1, AQP10, AQP3, AQP4, AQP8, AQP9, ARG1, ARG2, ARSB, ART3, ART4, ART5, ASAH2, ASL, ASNS, ASPA, ASPG, ASPH, ASRGL1, ASS1, ATP10A, ATP11A, ATP11C, ATP1A2, ATP2B1, ATP2B4, ATP4A, ATP5F1A, ATP5MC2, ATP5PO, ATP6V0B, ATP6V0D1, ATP6V0E1, ATP6V1A, ATP6V1B2, ATP6V1C2, ATP6V1D, ATP6V1E1, ATP6V1H, ATP8A1, ATP8B1, ATP8B2, AURKA, AURKB, AURKC, AXL, AZIN2, B3GALT1, B3GALT4, B3GALT6, B3GAT1, B3GAT2, B3GLCT, B3GNT3, B3GNT5, B3GNT7, B4GALNT1, B4GALNT2, B4GALNT3, B4GALNT4, B4GALT1, B4GALT6, B4GAT1, BAAT, BARD1, BBOX1, BCAT1, BCAT2, BCHE, BCO1, BDH2, BHMT2, BLK, BLVRB, BMP2K, BMPR1A, BPGM, BPNT1, BRSK1, BUB1, BUB1B, C1GALT1, CA12, CA14, CA2, CA3, CA4, CA5A, CA8, CA9, CAD, CALM1, CAMK1, CAMK1D, CAMK2A, CAMK2B, CARNS1, CARS1, CAT, CBLC, CBR1, CBR3, CBS, CBX1, CCN2, CCNB1IP1, CD36, CD38, CDA, CDC25A, CDC25C, CDC42BPA, CDC42BPG, CDC7, CDK1, CDK14, CDK18, CDK19, CDK2, CDK20, CDK6, CDKL1, CDKL5, CDKN3, CDS1, CEL, CERS1, CERS2, CERS5, CERT1, CES1, CES2, CES5A, CFTR, CHD9, CHDH, CHEK1, CHEK2, CHI3L1, CHKA, CHPF, CHPT1, CHST1, CHST10, CHST11, CHST12, CHST13, CHST14, CHST2, CHST3, CHST4, CHST6, CHST7, CHSY3, CILK1, CIT, CKB, CLCF1, CLK2, CLTRN, CMAS, CMPK2, CNDP1, CNDP2, COLGALT2, COQ3, COQ6, COX4I1, COX6A1, COX7A1, COX7A2L, CP, CPA2, CPA6, CPT1A, CPT2, CRAT, CREBBP, CRLS1, CROT, CS, CSGALNACT1, CSNK2A1, CTDSP1, CTDSP2, CTDSPL, CTDSPL2, CTH, CTSB, CTSD, CTSE, CTSF, CTSL, CTSO, CTSS, CTSV, CTSZ, CYB5D1, CYB5R1, CYBRD1, CYLD, CYP11A1, CYP19A1, CYP1A1, CYP1A2, CYP1B1, CYP21A2, CYP26A1, CYP2A6, CYP2A7, CYP2B6, CYP2C18, CYP2C19, CYP2C8, CYP2C9, CYP2D6, CYP2E1, CYP2J2, CYP2U1, CYP39A1, CYP3A4, CYP3A43, CYP3A5, CYP3A7, CYP46A1, CYP4A11, CYP4F11, CYP4F22, CYP4F3, CYP4V2, CYP4X1, CYP7A1, CYP7B1, CYP8B1, DAGLA, DAO, DAPK1, DAPK2, DAPK3, DBH, DCK, DCLK1, DCLK2, DDAH1, DDAH2, DDO, DDR1, DDR2, DECR1, DEGS2, DGAT1, DGKB, DGKE, DGKH, DGUOK, DHRS9, DIO1, DLST, DMGDH, DNMT1, DNMT3A, DNMT3B, DNMT3L, DOLPP1, DOT1L, DPEP1, DPH5, DPM2, DPYD, DPYS, DPYSL3, DUOX1, DUOX2, DUSP1, DUSP10, DUSP11, DUSP18, DUSP19, DUSP2, DUSP23, DUSP28, DUSP5, DUSP7, DUSP9, DUT, DYRK1B, DYRK3, DZIP3, ECHS1, ECI2, EGFR, EIF2AK3, EIF4EBP3, ELOVL2, ELOVL3, ELOVL4, ELOVL7, ENO1, ENO2, ENO3, ENPP1, ENPP6, ENTPD1, ENTPD4, EPHA10, EPHA4, EPHA6, EPHA7, EPHB2, EPHB4, EPHB6, ERBB3, ERN1, ERN2, ETFA, ETFDH, ETNK1, ETNPPL, EZH2, FAAH2, FABP5, FADS3, FADS6, FAH, FANCL, FAR1, FAR2, FAXDC2, FBP1, FDPS, FDXR, FER, FGA, FGFR1, FGFR3, FGFR4, FGGY, FH, FIG4, FKBP10, FKBP11, FKBP1B, FKBP5, FKBP7, FLT4, FLVCR1, FMO3, FMO4, FMO5, FN3K, FN3KRP, FOLR1, FRK, FRMPD2, FTCD, FTH1, FTL, FUT3, FUT4, FUT6, G0S2, G6PD, GAD1, GALC, GALK2, GALM, GALNS, GALNT12, GALNT13, GALNT15, GALNT3, GALNT4, GALNT5, GALNT6, GALNT7, GALT, GAMT, GAPDH, GARS1, GATM, GBA3, GBE1, GC, GCH1, GCLC, GCNT2, GCNT4, GCNT7, GCSH, GDA, GFPT2, GGT1, GGT6, GGTLC1, GK, GLDC, GLIPR1, GLRX, GLS, GLS2, GLT8D1, GLUD1, GLUD2, GLYAT, GLYCTK, GM2A, GMPPB, GMPR, GMPS, GNE, GNMT, GNPNAT1, GOT1, GPAA1, GPAT3, GPAT4, GPCPD1, GPD1, GPD2, GPI, GPT, GPX1, GPX2, GPX7, GPX8, GRK3, GSTA1, GSTA2, GSTA4, GSTA5, GSTK1, GSTM1, GSTM3, GSTM5, GSTO1, GSTO2, GSTP1, GUCY1A1, GUCY1A2, GUCY1B1, GUCY2C, GUCY2D, GUK1, GYS2, H6PD, HACD1, HACL1, HADH, HADHA, HADHB, HAL, HAO1, HAO2, HARS2, HAS2, HAS3, HECW2, HELZ2, HERC3, HERC4, HEXA, HEXD, HGD, HIBADH, HIBCH, HK1, HK2, HKDC1, HMGCR, HMGCS1, HMGCS2, HMOX2, HNMT, HPD, HPGD, HPRT1, HS2ST1, HS3ST4, HS3ST5, HS6ST1, HS6ST2, HSD11B1, HSD11B2, HSD17B1, HSD17B10, HSD17B14, HSD17B4, HSD17B6, HSD17B7, HSD3B1, HSD3B7, HSPG2, HTATIP2, HUNK, HYAL3, HYI, HYKK, IDH2, IDH3A, IGF1R, IKBKE, ILK, INMT, INPP1, INPP5D, INPP5J, IP6K3, IRAK2, IRAK3, ISYNA1, ITPK1, ITPKA, ITPKB, ITPKC, JAK1, JAK2, JAK3, JMJD7-PLA2G4B, KALRN, KAT2A, KAT2B, KAT5, KCNJ11, KCNJ8, KDR, KMO, KMT2D, KMT5A, KMT5C, KYAT1, KYNU, L1CAM, LAP3, LATS2, LBR, LCAT, LCK, LCLAT1, LCT, LDHA, LDHAL6A, LDHB, LDHC, LDHD, LHPP, LIPE, LIPG, LIPT2, LMTK1, LMTK3, LOX, LOXL2, LPCAT1, LPCAT2, LPCAT3, LPIN2, LPIN3, LPL, LRAT, LRP1, LRP2, LRRK1, LRRK2, LRTOMT, LSS, LTK, LYN, MACROD2, MAK, MAN1C1, MANBA, MAOA, MAP2K1, MAP2K3, MAP3K1, MAP3K10, MAP3K12, MAP3K14, MAP3K15, MAP3K20, MAP3K5, MAP3K8, MAP4K4, MAPK11, MAPK4, MAPKAPK2, MAPKAPK5, MARCHF1, MARCHF2, MARCHF3, MARCHF5, MARCHF9, MARS1, MAST4, MASTL, MBOAT1, MBOAT2, MCCC1, ME1, ME3, MELK, MERTK, MET, METTL1, MGAM, MGAT2, MGAT4B, MGAT5, MGAT5B, MGLL, MGST1, MGST3, MIB2, MID1, MIF, MINPP1, MIOX, MKRN1, MKRN3, MLKL, MMAA, MOCS1, MOGAT1, MOGAT2, MOGAT3, MPC1, MPO, MPST, MST1R, MT-CO1, MT-CO2, MT-CO3, MT-ND1, MT-ND2, MT-ND3, MT-ND4, MT-ND4L, MT-ND5, MT-ND6, MTHFD1, MTHFD1L, MTHFD2, MTHFR, MTMR3, MTMR6, MTMR7, MTMR8, MTR, MYCBP2, MYLIP, MYLK, MYLK2, NAA10, NAAA, NAGS, NAMPT, NAPRT, NAPSA, NAT2, NCOA6, NCOR2, NDUFA1, NDUFA13, NDUFA7, NDUFB2, NDUFS2, NDUFS5, NDUFS7, NDUFV2, NDUFV3, NEDD4, NEDD4L, NEK1, NEK2, NEK5, NEU4, NEURL1, NEURL1B, NHLRC1, NIT2, NLN, NME1, NME3, NME4, NME7, NMNAT1, NMNAT2, NMNAT3, NMT2, NNMT, NNT, NOS2, NOS3, NPC1L1, NPR1, NPR2, NQO2, NSD1, NSD2, NSDHL, NT5C1B, NT5DC3, NT5E, NT5M, NTAN1, NTRK2, NUAK1, NUAK2, NUDT10, NUDT3, NUDT4, NUDT5, NUDT9, OARD1, OAT, OBSL1, ODC1, OGDH, OLAH, OTC, OXCT1, OXCT2, OXSR1, P4HB, PADI2, PAH, PAICS, PAK3, PAK4, PAM, PAN2, PAOX, PAPSS1, PAPSS2, PARP1, PARP10, PARP12, PARP14, PARP15, PARP4, PARP6, PARP8, PARP9, PASK, PBK, PCBD1, PCCA, PCK1, PCMT1, PCYT1A, PCYT1B, PDE1C, PDE2A, PDE3A, PDE4B, PDE4D, PDE5A, PDE6B, PDE6C, PDE7A, PDE7B, PDE8A, PDE8B, PDF, PDHB, PDK4, PDP1, PDXP, PDZD4, PECR, PEPD, PEX11A, PFAS, PFKFB3, PFKP, PGAP1, PGGHG, PGK1, PGLYRP2, PGM1, PGM2, PGM2L1, PGM3, PGP, PHGDH, PHLPP2, PHYH, PHYKPL, PI4K2A, PIGB, PIGL, PIGM, PIGS, PIGU, PIK3C2G, PIK3CB, PIK3CD, PIK3R3, PIK3R5, PIM3, PINK1, PIP4K2A, PIP5K1A, PIP5K1B, PIP5KL1, PIPOX, PKMYT1, PLA2G12B, PLA2G15, PLA2G1B, PLA2G2A, PLA2G2F, PLA2G4C, PLA2G4E, PLA2G6, PLAAT3, PLB1, PLCB1, PLCB4, PLCD4, PLCE1, PLCG2, PLCH1, PLCL1, PLCL2, PLD1, PLD6, PLG, PLIN2, PLIN3, PLIN4, PLK1, PLK2, PLK4, PLOD2, PLPP1, PLPP2, PLPP7, PLPPR2, PLPPR4, PLTP, PLXNB3, PMM2, PMVK, PNLIPRP2, PNMT, PNP, PNPLA2, PNPLA3, PNPLA6, PNPLA7, PNPLA8, POGLUT1, POLA1, POLD3, POLD4, POLE, POLE2, POLG, POLK, POLQ, POLR1E, POLR3D, POLR3F, POLR3G, POLR3GL, PPA1, PPA2, PPAT, PPEF1, PPIB, PPIC, PPIL3, PPM1B, PPM1D, PPM1E, PPP1CB, PPP1CC, PPP1R1B, PPP1R2, PPP1R3B, PPP1R3C, PPP2R1B, PPP2R2C, PPP2R3A, PPP2R3B, PPP3CC, PPP3R1, PPT2, PRAG1, PRDX1, PRKAA2, PRKAB2, PRKAG2, PRKAR2B, PRKCH, PRKCQ, PRKCSH, PRKDC, PRKG1, PRKG2, PRKN, PRKX, PRODH, PRRT2, PSAT1, PSPH, PTGIS, PTGR1, PTGS1, PTGS2, PTK6, PTK7, PTP4A1, PTP4A3, PTPN13, PTPN14, PTPN3, PTPRA, PTPRC, PTPRD, PTPRG, PTPRH, PTPRJ, PTPRN2, PTPRS, PTPRU, PTPRZ1, PTRH1, PTS, PXDN, PXYLP1, PYCR1, PYCR2, PYGB, QPCT, RAD9A, RAG1, RBP2, RBP4, RCL1, RDH12, RDH14, RDH16, REG3A, RENBP, RET, RFC5, RFWD3, RGL1, RHBG, RHCG, RIOK3, RIPK3, RIPK4, RIPOR1, RNF103, RNF115, RNF125, RNF126, RNF130, RNF14, RNF144A, RNF144B, RNF152, RNF180, RNF182, RNF185, RNF2, RNF217, RNF40, ROCK2, ROR2, RORA, ROS1, RPS6KA1, RPS6KA2, RPS6KA4, RPS6KA6, RRM2, RTCA, RXRA, SAP130, SARS2, SAT1, SBK1, SCARF2, SCD, SCD5, SCLY, SCP2, SDC1, SDHA, SDR42E1, SDS, SDSL, SEC11A, SELENOI, SEPHS2, SERPINA1, SERPINA3, SETD1A, SETD5, SETD7, SGK1, SGK2, SGMS1, SGMS2, SGPP2, SHMT1, SHMT2, SIAH1, SIAH2, SIRT2, SLC10A1, SLC12A2, SLC12A5, SLC13A2, SLC13A3, SLC13A4, SLC15A1, SLC15A3, SLC16A10, SLC16A2, SLC16A3, SLC16A7, SLC17A2, SLC17A3, SLC17A4, SLC18A2, SLC19A1, SLC1A1, SLC1A2, SLC1A4, SLC1A5, SLC22A1, SLC22A11, SLC22A4, SLC22A5, SLC22A7, SLC22A9, SLC23A2, SLC24A1, SLC24A3, SLC25A10, SLC25A12, SLC25A15, SLC25A18, SLC25A20, SLC25A21, SLC25A27, SLC25A29, SLC25A4, SLC25A6, SLC26A1, SLC26A11, SLC26A3, SLC26A8, SLC27A2, SLC27A4, SLC27A5, SLC28A1, SLC28A2, SLC29A1, SLC29A2, SLC29A3, SLC29A4, SLC2A1, SLC2A10, SLC2A12, SLC2A14, SLC2A2, SLC2A3, SLC2A4, SLC2A6, SLC2A9, SLC30A1, SLC30A6, SLC33A1, SLC34A1, SLC34A2, SLC34A3, SLC35C1, SLC35D2, SLC36A4, SLC37A1, SLC38A3, SLC3A1, SLC3A2, SLC43A1, SLC4A1, SLC4A2, SLC4A4, SLC4A7, SLC4A8, SLC51A, SLC5A11, SLC5A12, SLC5A2, SLC5A6, SLC67A1, SLC6A1, SLC6A11, SLC6A12, SLC6A14, SLC6A19, SLC6A20, SLC6A4, SLC6A9, SLC7A1, SLC7A10, SLC7A11, SLC7A3, SLC7A5, SLC7A7, SLC7A8, SLC8B1, SLC9A3, SLCO1B1, SLCO1B3, SLCO2A1, SLCO2B1, SLCO3A1, SLCO4A1, SMARCD3, SMPD3, SMPD4, SMURF1, SMURF2, SOAT2, SOD2, SORD, SPHK1, SRD5A1, SRD5A2, SREBF1, SRPK3, SSH3, ST3GAL1, ST3GAL4, ST3GAL5, ST3GAL6, ST6GALNAC2, ST6GALNAC4, STK10, STK17A, STK24, STK31, STK32C, STK33, STK35, STK36, STK38, STK38L, STRA6, STS, STUB1, SUCLG2, SULT1A1, SULT1A2, SULT1B1, SULT1C2, SULT1C4, SULT1E1, SUV39H2, SYNJ1, SYNJ2, TALDO1, TARS2, TARS3, TAT, TBK1, TBXAS1, TCIRG1, TDO2, TEC, TEK, TGFBR1, TGM2, TGM3, TICRR, TIPARP, TK1, TK2, TM7SF2, TNFRSF21, TNK1, TNS2, TPH1, TPK1, TPMT, TPST2, TRDMT1, TREH, TREX2, TRIM5, TRIO, TRPM6, TSSK4, TST, TTK, TTN, TUSC3, TUT4, TUT7, TXK, TXNRD1, TYMP, TYMS, TYRO3, UAP1, UBA2, UBA7, UBE2C, UBE2D1, UBE2D4, UBE2E2, UBE2E3, UBE2H, UBE2J1, UBE2N, UBE2QL1, UBE2S, UBE2T, UBLCP1, UBR2, UCKL1, UCP1, UCP2, UEVLD, UGCG, UGGT1, UGGT2, UGP2, UGT1A1, UGT1A3, UGT1A4, UGT1A5, UGT1A6, UGT1A7, UGT1A9, UGT2A3, UGT2B10, UGT2B11, UGT2B15, UGT2B17, UGT2B4, UGT3A1, UHMK1, UHRF1, ULK2, UPB1, UPP1, UPP2, UROC1, USP1, USP10, USP11, USP12, USP13, USP16, USP18, USP2, USP25, USP3, USP35, USP38, USP4, USP43, USP47, USP51, USP6, USP9X, USP9Y, VNN1, VNN2, VRK1, WEE1, WNK2, WNK4, XDH, XPO7, XYLT1, XYLT2, YES1, ZAP70

Column: Table3.XLSX-HB-284-Gene_id
Caption: Click here for additional data file
Genes (1311): A4GALT, AADAC, AAK1, AASS, ABCA1, ABCA3, ABCA4, ABCA8, ABCB11, ABCC1, ABCC11, ABCC3, ABCC4, ABCC9, ABCD3, ABCG5, ABCG8, ABHD5, ACAA2, ACACB, ACAD10, ACAD11, ACADL, ACADS, ACADSB, ACE, ACE2, ACHE, ACMSD, ACO1, ACO2, ACOT11, ACOT4, ACOX1, ACOX3, ACP5, ACP6, ACSL1, ACSL4, ACSM1, ACSM2A, ACSM2B, ACSM3, ACSM5, ACSS2, ACSS3, ACVR1C, ACVR2B, ACVRL1, ACY3, ADCY1, ADCY10, ADCY4, ADCY5, ADCY7, ADH1A, ADH1B, ADH1C, ADH4, ADH5, ADH6, ADI1, ADPRH, AGK, AGL, AGMAT, AGPAT2, AGPAT4, AGPAT5, AGT, AGXT, AGXT2, AHCY, AHCYL1, AK1, AKR1B1, AKR1B10, AKR1B15, AKR1C1, AKR1C3, AKR1C4, AKR1C8, AKR1D1, AKR7A3, AKT3, ALAS1, ALB, ALDH18A1, ALDH1A1, ALDH1A2, ALDH1A3, ALDH3A1, ALDH6A1, ALDH7A1, ALDH9A1, ALDOB, ALDOC, ALG10, ALG1L2, ALLC, ALOX12, ALOX15B, ALPI, ALPL, AMACR, AMFR, AMN, AMPD3, AMT, AMY2B, ANGPTL4, ANKRD1, ANXA3, AOAH, AOC2, AOC3, AOX1, APOA1, APOA2, APOC1, APOC3, APOE, AQP1, AQP3, AQP4, AQP7, AQP9, ARG1, ARSB, ART3, ART4, ART5, ASAH2, ASL, ASNS, ASPG, ASS1, ATP10A, ATP1A4, ATP1B2, ATP2B1, ATP2B2, ATP2B4, ATP5MC2, ATP5ME, ATP5PO, ATP6V0B, ATP6V1B2, ATP6V1C1, ATP6V1D, ATP6V1E1, ATP6V1H, ATP8A1, ATP8B1, ATP8B2, AURKA, AURKB, AURKC, AXL, AZIN2, B3GALT1, B3GALT4, B3GALT6, B3GAT1, B3GAT2, B3GNT3, B3GNT5, B3GNT7, B3GNT8, B4GALNT2, B4GALNT3, B4GALNT4, B4GALT1, B4GALT6, B4GAT1, BAAT, BARD1, BBOX1, BCAT1, BCAT2, BCHE, BCKDHB, BDH1, BDH2, BLK, BLVRA, BMP1, BMP2K, BMPR1A, BMPR1B, BMX, BPGM, BRSK1, BRSK2, BUB1, BUB1B, C1GALT1, CA12, CA14, CA2, CA3, CA5A, CA8, CA9, CAD, CAMK1, CAMK2A, CAMK2B, CARS1, CAT, CBLB, CBLC, CBR1, CBR3, CBS, CD36, CD38, CDA, CDC14B, CDC25A, CDC25C, CDC7, CDK1, CDK14, CDK6, CDKL1, CDKL2, CDKL3, CDKL5, CDKN3, CDO1, CEL, CEPT1, CERS1, CERS2, CERS4, CERS6, CES2, CES5A, CFTR, CHDH, CHEK1, CHEK2, CHST1, CHST10, CHST13, CHST14, CHST2, CHST4, CHST6, CHST7, CHST9, CHSY1, CHSY3, CILK1, CIT, CKB, CKMT1B, CKMT2, CLCF1, CLK2, CLTRN, CMAS, CNDP1, CNDP2, COLGALT2, COMT, COMTD1, COQ6, COX7A1, CP, CPOX, CPS1, CPT1A, CREBBP, CRLS1, CS, CSF1R, CSGALNACT1, CTDSP1, CTDSP2, CTDSPL, CTDSPL2, CTSB, CTSC, CTSD, CTSE, CTSH, CTSL, CTSO, CTSS, CTSV, CTSZ, CYB5D1, CYB5R1, CYB5R2, CYLD, CYP11A1, CYP17A1, CYP19A1, CYP1A2, CYP1B1, CYP21A2, CYP26A1, CYP26B1, CYP27A1, CYP27B1, CYP2A6, CYP2A7, CYP2B6, CYP2C18, CYP2C19, CYP2C8, CYP2C9, CYP2D6, CYP2E1, CYP2S1, CYP2U1, CYP39A1, CYP3A4, CYP3A43, CYP3A5, CYP3A7, CYP4A11, CYP4F11, CYP4F12, CYP4F2, CYP4F22, CYP4F3, CYP4V2, CYP7A1, CYP7B1, CYP8B1, DAGLA, DAGLB, DAO, DAPK2, DAPK3, DBH, DCK, DCLK2, DCT, DCTD, DCXR, DDC, DDR1, DDR2, DEGS2, DERA, DGAT2, DGKA, DGKB, DGKG, DGKI, DHFR, DHRS2, DHRS3, DIO1, DIO3, DMGDH, DNMT1, DNMT3A, DNMT3B, DNMT3L, DOT1L, DPEP1, DPH5, DPM3, DPYS, DPYSL2, DPYSL3, DSTYK, DTYMK, DUOX1, DUOX2, DUSP1, DUSP10, DUSP14, DUSP19, DUSP23, DUSP3, DUSP4, DUSP5, DUSP7, DUSP8, DUSP9, DUT, DYRK1B, DYRK3, DZIP3, ECHDC2, ECHS1, EGFR, EHMT2, EIF2AK3, EIF4EBP3, ELOVL2, ELOVL3, ELOVL4, ELOVL7, ENPP2, ENPP3, ENPP6, ENPP7, ENTPD1, ENTPD2, ENTPD3, ENTPD5, EPHA1, EPHA10, EPHA2, EPHA4, EPHB1, EPHB2, EPHB3, EPHB4, EPHB6, EPHX1, EPHX2, ERBB3, ERN1, ETFA, ETFDH, ETNPPL, EXT1, EXTL1, EYA3, EZH2, F13B, FAAH2, FABP1, FABP2, FABP3, FABP5, FADS3, FADS6, FAR1, FAR2, FAS, FAXDC2, FBP1, FDPS, FES, FGFR1, FGFR2, FGFR3, FGFR4, FGGY, FHL2, FKBP10, FKBP11, FKBP14, FKBP1B, FKBP5, FKBP7, FLT1, FLT4, FMO1, FMO3, FMO4, FMO5, FN3K, FOSL1, FRK, FRMPD2, FTCD, FTH1, FUCA2, FUT1, FUT2, FUT3, FUT4, FUT6, FUT8, FYN, G6PC1, G6PD, GAD1, GAL3ST1, GALC, GALE, GALM, GALNT10, GALNT13, GALNT15, GALNT4, GALNT5, GALNT7, GAMT, GATM, GBA3, GBE1, GC, GCAT, GCDH, GCH1, GCNT1, GCNT3, GCNT4, GCSH, GDA, GFPT2, GGT1, GGT5, GGTLC1, GLB1L, GLIPR1, GLRX, GLS, GLS2, GLT8D1, GLT8D2, GLUD1, GLUD2, GLUL, GLYAT, GLYCTK, GM2A, GMPR, GMPS, GNPNAT1, GNS, GOT1, GPAM, GPAT3, GPAT4, GPCPD1, GPD1, GPLD1, GPT, GPX1, GPX2, GPX5, GPX8, GRHL1, GRK3, GSS, GSTA1, GSTA2, GSTA4, GSTA5, GSTM1, GSTM2, GSTO2, GSTP1, GUCY1A1, GUCY1B1, GUCY2C, GUCY2D, GUK1, GYS2, H6PD, HAAO, HACD1, HACD3, HACE1, HAGHL, HAL, HAO2, HAS2, HAS3, HAT1, HELZ2, HEPH, HERC3, HERC4, HEXA, HEXB, HEXD, HGD, HK1, HK2, HKDC1, HLTF, HMGCS2, HMOX2, HPD, HPGD, HS2ST1, HS3ST3B1, HS3ST4, HS6ST1, HS6ST2, HSD11B1, HSD11B1L, HSD11B2, HSD17B1, HSD17B10, HSD17B12, HSD17B14, HSD17B2, HSD17B6, HSD3B1, HSD3B7, HSPG2, HTATIP2, HUNK, HYI, IDH2, IDH3A, IDS, IGF1R, IKBKE, ILK, IMPA2, IMPDH2, INMT, INPP1, INPP4B, INPP5D, INPP5J, INSR, IP6K3, IRAK3, ISYNA1, ITPKA, ITPKB, ITPKC, JAK1, JAK2, JAK3, JMJD7-PLA2G4B, KALRN, KANSL3, KAT2A, KAT2B, KAT5, KCNJ11, KCNJ8, KDR, KHK, KIT, KMO, KMT2B, KMT2D, KMT5C, KYNU, L1CAM, L2HGDH, LBR, LCK, LCLAT1, LDHAL6A, LDHB, LDHD, LDLR, LIPE, LIPG, LIPT2, LMTK3, LOX, LOXL2, LPCAT3, LPIN1, LPIN2, LPIN3, LPL, LRAT, LRP2, LRRK2, LRTOMT, LSS, LYN, MACROD2, MAK, MAN1C1, MAOA, MAP2K1, MAP2K3, MAP2K6, MAP3K1, MAP3K12, MAP3K14, MAP3K15, MAP3K20, MAP3K5, MAPK11, MAPK12, MAPK13, MAPK4, MAPK7, MAPKAPK2, MARCHF1, MARCHF2, MARCHF9, MARK1, MASTL, MBOAT1, MCCC1, MCCC2, MCEE, MDM2, ME3, MELK, MERTK, MGAM, MGAT2, MGAT4B, MGAT4C, MGLL, MGST1, MGST3, MID1, MIF, MINPP1, MIOX, MKRN3, MLKL, MLYCD, MOGAT2, MOGAT3, MOK, MOXD1, MPO, MSMO1, MST1R, MT-CO1, MT-CO2, MT-ND1, MT-ND2, MT-ND4, MT-ND5, MT-ND6, MTHFD2, MTMR3, MTMR7, MTR, MTTP, MUL1, MYLIP, MYLK, MYLK3, MYLK4, NAA10, NAGS, NAMPT, NAPRT, NAT2, NCOR2, NDUFA13, NDUFS4, NDUFS7, NDUFV2, NEDD4, NEDD4L, NEK1, NEK2, NEK3, NEK8, NEU4, NEURL1, NEURL1B, NHLRC1, NME2, NME4, NMNAT1, NMNAT3, NMT2, NNMT, NOS2, NPAS2, NPC1L1, NPR1, NQO1, NSD2, NSDHL, NT5C1B, NT5C2, NT5DC3, NT5E, NT5M, NTAN1, NUDT11, NUDT3, NUDT4, NUDT9, OAT, OBSL1, OLAH, OTC, OXCT1, OXCT2, P4HA2, P4HA3, PAFAH1B3, PAFAH2, PAH, PAICS, PAK1, PAK4, PAM, PAN2, PANK1, PAPSS1, PAPSS2, PARP12, PARP14, PARP15, PARP16, PARP6, PARP9, PARS2, PASK, PBK, PCBD1, PCMT1, PCYT1B, PDE1C, PDE2A, PDE3A, PDE4B, PDE4D, PDE6B, PDE6G, PDE7A, PDE7B, PDE8B, PDF, PDGFRA, PDGFRB, PDIA2, PDIA4, PDK1, PDK4, PDP1, PDXP, PDZD4, PECR, PEMT, PEX11A, PFAS, PFKFB1, PFKFB2, PFKFB4, PFKM, PFKP, PGAP1, PGK1, PGLYRP2, PGM2L1, PGM3, PGP, PHEX, PHGDH, PHKA2, PHLPP2, PHYH, PIGB, PIGM, PIGQ, PIGU, PIK3C2B, PIK3C2G, PIK3CB, PIK3R3, PIK3R5, PIM1, PIM2, PIM3, PINK1, PIP5KL1, PIPOX, PJA1, PKLR, PKMYT1, PLA2G12B, PLA2G15, PLA2G4C, PLA2G4E, PLA2G7, PLAAT3, PLB1, PLCB1, PLCD1, PLCD3, PLCD4, PLCG1, PLCG2, PLCH1, PLCL2, PLD1, PLD2, PLG, PLIN1, PLIN2, PLIN3, PLIN4, PLK1, PLK2, PLK3, PLK4, PLOD2, PLPP1, PLPP2, PLPPR4, PLPPR5, PMM1, PMM2, PMVK, PNCK, PNP, PNPLA2, PNPLA8, POLA1, POLA2, POLD1, POLD3, POLD4, POLE, POLE2, POLE3, POLQ, POLR1H, POLR2A, PPA1, PPAT, PPIB, PPID, PPIG, PPIH, PPIL2, PPIL3, PPIL6, PPM1D, PPM1E, PPP1CB, PPP1CC, PPP1R1A, PPP1R3B, PPP2CB, PPP2R2A, PPP2R2B, PPP2R2C, PPP2R3A, PPP2R3B, PPP3CC, PPT2, PRAG1, PRDX1, PRDX2, PRKAA2, PRKAG2, PRKAR1B, PRKCH, PRKCQ, PRKD1, PRKDC, PRKG2, PRKN, PRKX, PRODH, PRODH2, PRPS2, PRRT2, PSAT1, PTGES, PTGIS, PTGR1, PTGS1, PTGS2, PTK2B, PTK6, PTK7, PTP4A1, PTP4A3, PTPN13, PTPN14, PTPN18, PTPN21, PTPRB, PTPRC, PTPRD, PTPRE, PTPRG, PTPRJ, PTPRO, PTPRS, PTRH1, PTS, PXDN, PXYLP1, PYCR1, PYGB, QPCT, QPRT, RAD9A, RAG1, RBBP6, RBP2, RBP4, RCHY1, RCL1, RDH13, RDH16, REG3A, RENBP, RET, RFC5, RFWD3, RGL1, RHBG, RHCG, RIOK3, RIPK3, RIPK4, RIPOR1, RNF103, RNF115, RNF125, RNF130, RNF14, RNF144A, RNF144B, RNF180, RNF19A, RNF19B, RNF31, RNF40, RNF5, ROR1, RORA, ROS1, RPS6KA1, RPS6KA2, RPS6KA3, RPS6KA6, RRM1, RRM2, RRM2B, RTCA, SAP130, SARDH, SARS2, SAT1, SBK1, SCARF2, SCD, SCD5, SDR42E1, SDS, SDSL, SEC11C, SERPINA1, SERPINA3, SETD1A, SETD7, SETDB1, SETDB2, SFXN3, SGMS1, SGMS2, SGPP1, SH3RF1, SH3RF2, SH3RF3, SHPK, SIAH1, SIN3A, SIRT3, SIRT5, SIRT6, SLC10A1, SLC12A1, SLC12A2, SLC12A4, SLC13A3, SLC15A1, SLC15A3, SLC15A4, SLC16A10, SLC16A2, SLC16A3, SLC17A2, SLC17A3, SLC17A4, SLC18A2, SLC19A1, SLC1A1, SLC1A4, SLC1A5, SLC20A1, SLC20A2, SLC22A1, SLC22A11, SLC22A5, SLC22A7, SLC22A9, SLC23A2, SLC24A1, SLC25A12, SLC25A13, SLC25A18, SLC25A19, SLC25A20, SLC25A22, SLC25A27, SLC25A4, SLC25A6, SLC26A1, SLC26A11, SLC26A4, SLC26A6, SLC26A7, SLC27A1, SLC27A2, SLC27A4, SLC27A5, SLC28A1, SLC29A2, SLC29A4, SLC2A1, SLC2A12, SLC2A13, SLC2A14, SLC2A3, SLC2A4, SLC2A6, SLC2A9, SLC34A1, SLC34A3, SLC35C1, SLC37A1, SLC38A1, SLC38A2, SLC38A3, SLC3A1, SLC3A2, SLC41A1, SLC41A2, SLC43A1, SLC46A1, SLC47A1, SLC47A2, SLC4A3, SLC4A4, SLC4A5, SLC51A, SLC51B, SLC52A3, SLC5A10, SLC5A11, SLC5A6, SLC6A1, SLC6A11, SLC6A13, SLC6A20, SLC6A4, SLC6A6, SLC6A7, SLC6A9, SLC7A10, SLC7A11, SLC7A2, SLC7A6, SLC7A7, SLC7A9, SLC8B1, SLC9A1, SLC9A2, SLC9A3, SLC9A7, SLCO1A2, SLCO1B1, SLCO1B3, SLCO2A1, SLCO3A1, SLCO4A1, SMPD1, SMURF1, SOD2, SPHK1, SPHK2, SPTLC3, SRD5A2, SREBF1, ST3GAL1, ST3GAL4, ST3GAL5, ST3GAL6, ST6GAL1, ST6GALNAC1, ST6GALNAC3, ST6GALNAC5, ST8SIA1, STK17A, STK24, STK26, STK31, STK33, STK36, STK38, STK38L, STK39, STS, STT3B, STUB1, SUCLG1, SUCLG2, SULT1A1, SULT1B1, SULT1E1, SULT4A1, SUOX, SUV39H1, SUV39H2, SYK, SYVN1, TARS1, TARS2, TARS3, TAT, TBXAS1, TDO2, TEC, TECR, TEK, TGFBR1, TGM2, THNSL1, TICRR, TIE1, TK1, TK2, TM7SF2, TNFRSF21, TNK1, TNS2, TPK1, TPMT, TPST1, TRDMT1, TREH, TRHDE, TRIB3, TRIM33, TRIM5, TRIO, TRPM6, TSSK4, TTK, TTN, TUSC3, TUT4, TXK, TXNRD1, TYMP, UBA7, UBE2C, UBE2D4, UBE2E1, UBE2E2, UBE2O, UBE2QL1, UBE2S, UBE2T, UBR3, UBR7, UCK1, UCKL1, UCP2, UGCG, UGGT2, UGP2, UGT1A1, UGT1A3, UGT1A4, UGT1A5, UGT1A6, UGT1A7, UGT1A9, UGT2B10, UGT2B11, UGT2B17, UGT2B7, UGT3A1, UHMK1, UHRF1, UPB1, UPP1, UPP2, USP1, USP11, USP2, USP21, USP3, USP35, USP38, USP4, USP43, USP47, USP6, USP9X, USP9Y, UST, VNN1, VNN2, VRK1, VRK3, WEE1, WHR1, WNK2, WNK3, WNK4, WWOX, XDH, XPO7, XYLB, XYLT1, YARS1, ZAP70, ZNRF1
